Paper: PMC6885190
Source: Rummagene, which extracts columns of genes from supplementary tables. Genes are given as human symbols even where the study used another organism, and not in the table's order.

Column: ECAM2019-8706589.nxml--Target
Caption: CC ≥ median CC, 33 key targets of PLP acting on AD were obtained (**Table 2**)  The 33 key targets of PLP acting on ADAPPTP53AKT1MAPK8IL6INSTNFMAPK1JUNVEGFAAPOEIL8BDNFCASP3IL1BRELAUBBHSP90ANOS3AGTR1PTGS2NGFPPARGARSP1CASP8PSEN1CDK5NGFRCATMAPTLDLRGSK3B
Genes (33): INS, JUN, CXCL8, MAPT, TP53, GSK3B, CASP8, CDK5, MAPK1, AGTR1, SP1, AKT1, IL1B, NOS3, UBB, MAPK8, LDLR, VEGFA, CAT, RELA, CASP3, APOE, NGF, PPARG, NGFR, TNF, BDNF, AR, HSP90AA1, APP, PSEN1, PTGS2, IL6
